Source: Rummagene, which extracts columns of genes from supplementary tables. Genes are given as human symbols even where the study used another organism, and not in the table's order.

Genes (1836): ATAD2, ATG2A, TGOLN2, MDH1, ZNRF2, PIP5K1A, SPTBN1, TMEM115, PPP1R3E, RABGAP1, PTPN4, STK39, VAMP3, SLC45A4, TRMT1L, TSC22D3, GPRIN1, HIVEP1, SASH1, EZH2, RRAGC, NSMCE4A, NMT1, KLF16, PRR36, WDR62, SIPA1L3, CLTC, FKBP5, NUP98, SVIL, CLGN, AKAP1, MFF, ARFGEF1, RMDN3, RRP1B, TNIP1, PEX19, HMGN3, NRDC, MRC2, FMNL1, CSDC2, GPN1, TANC2, TIMELESS, LIN9, KNL1, PEAR1, BCLAF1, SYNRG, MYBBP1A, CLN6, CLASP1, BAG3, DEPTOR, JRKL, GSK3B, API5, RAD50, CBX3, ATAD5, MYBL2, FRYL, SRP72, UBA1, ZNF704, PSME3, PPME1, LRP1, ZFYVE26, SP4, NCKIPSD, NDRG2, ZC3H18, PEX14, MPDZ, VASH1, NCAPH2, PRKAA1, DOCK11, AKAP8, UBN1, SLC26A6, NDRG1, BLTP1, HNRNPUL2, EPB41L1, ARHGEF7, TUSC1, ERBIN, ARID4A, AXL, CHD3, DUS3L, RALY, SCFD1, ANKZF1, FBRS, PHACTR4, IVNS1ABP, RBM17, SMARCC1, TPR, LYST, VPS50, ARHGAP5, HSPA4, NAV1, VPS35, SEPTIN7, NUFIP1, SPDL1, EPB41L2, RAB13, CIC, PRPF40A, RING1, MAP3K21, CHTF18, TTC39B, DNM1, SSH3, IRF2BPL, ADARB1, PARG, PRC1, RB1CC1, PFKP, LARP7, FRMD3, AP4B1, MACO1, PAXX, AFDN, SEC61A1, TXLNA, SLC35F2, PRAG1, CHMP7, ZBTB21, PAK4, ATXN7L3B, TTC7B, DMXL1, ANKRD54, DEPDC5, SNX17, PRPF38B, ANLN, MAPK7, TMF1, DHX16, ZMYM4, CEP192, HDIP1, SAFB, KAT14, SEPTIN10, MNX1, VAMP4, STIM2, YWHAZ, PPIG, TCEAL1, GLI4, SH2D5, FANCE, SARNP, EEF1D, CNKSR2, NAV3, MIER1, EXO1, CCNY, EPB41, ORC1, NPAT, RANBP10, TCF20, SRCAP, RGL3, NEFM, RNF10, BAG6, CRACD, EPHA2, RNF168, NEK3, ARHGAP12, WNK2, MTFR1, KMT2A, RFTN1, NSFL1C, ERCC6L, NOP9, NUMB, ZCCHC8, PLK2, APIP, LIMD1, YBX3, KDM5C, SENP3, SP100, LPIN3, GTF2F1, IFT43, LRRFIP1, CSTF3, MDC1, LDB1, MAP3K20, KRCC1, NOP58, NIFK, ZC3HAV1, COG3, VAPB, TOR1AIP1, P2RX4, KANSL3, KRT7, LATS1, STK10, CD44, VIM, TEX264, CHAMP1, PTPRA, FNBP1, ASF1A, SRRM2, EXOC1, ZNF326, ATXN7L3, ABL2, NEK1, SRSF6, PDCD5, LIN54, PRCC, DLGAP5, ZRANB3, HECW2, METTL3, TBC1D10A, ICAM2, SUGP2, DDX51, CCDC86, SLMAP, FARP1, ACTN4, ESYT2, RANBP9, CTR9, SNX16, SUPT6H, MTDH, SCARF2, POP1, BUD13, PPM1G, JPT1, ZNF800, CKAP2L, L3MBTL3, SLX4IP, STIM1, ARHGAP17, ARHGAP40, PIMREG, YTHDC2, RASA3, CORO7, AAMDC, THSD1, RPTOR, RTN3, ZNF711, ATF2, BMS1, RRBP1, MCM2, OTUD4, EHBP1L1, LIMCH1, NR3C1, CALD1, USP14, ZFR, CDK1, CPNE3, VAMP7, SAFB2, RBM7, SMC3, RTN4, TBC1D9B, OGFR, HECTD4, ZYX, PDIA6, ANKS1A, KAT6A, RBM6, INCENP, PSMG1, RABGEF1, PHACTR2, TOP2A, SRA1, VDAC1, TCIRG1, ZNF652, GORASP2, RBMXL1, DCAF1, NCOA2, MIA2, FOXK1, SH3KBP1, RANBP3, ATAT1, BBX, CMTM4, ZFYVE16, ABR, UIMC1, CLSPN, IMPACT, COPB2, G3BP2, OFD1, SHROOM3, TICRR, CERS4, H2AX, ULK3, LRCH4, RPS28, PCNT, HNRNPAB, CEP120, PPP4R2, PLCD3, FBXO42, GGA3, SUPT7L, SPEG, HOMER3, AP3D1, DTX3L, TJP2, GPS1, MAP1B, CROCC, FYN, NKTR, MSH6, OSBPL11, RBM42, NHSL3, LYSMD2, DYNC1LI1, MIS18BP1, WAPL, C9orf78, MAP4K5, GOLM2, ENAH, SHKBP1, EXOSC7, GPRASP2, PRR14, BCL9L, MED17, ZIC2, EPB41L5, C2CD5, KIF2C, CSNK1D, SETX, FHOD1, ZC3H13, BCL2L12, PCM1, AXIN1, EFTUD2, PHF14, EEIG2, LZTS2, FIP1L1, MYH10, MMACHC, SUB1, GOLGB1, DENND4C, PTPN1, CLASP2, ERBB3, ARHGEF12, SLC25A3, PDE1C, USP24, PPP1R18, SNRNP70, WRN, MORF4L2, RRP8, NOC3L, FGD6, CUL4B, ATP2B1, PDLIM2, ALS2, REEP4, CENPC, MRE11, MYOF, CAMSAP3, STAG1, EML3, DYNC1LI2, NOP14, WFS1, CSPP1, ANK2, PAX8, ZNF618, SSH2, DSC2, SYDE1, ZKSCAN1, FAM76B, MED12, FMNL2, ZSCAN21, RPLP2, ABCA2, PI4KA, POLA2, ZFP36L2, LUZP1, DNAJB6, MAP7D1, KBTBD11, ASAP1, CALU, IRS2, DNAJB2, RBM26, USP10, STIL, BRD4, NUMA1, WRNIP1, ATP5F1B, BIRC6, PRRC2A, FOSL1, TERF2IP, TREX1, MCM4, SYNGR2, EIF5B, MAST2, ZNF185, KDM3A, RPS6KA4, NHERF1, SOX1, PNISR, USP7, KIF13A, DENND4A, NELFA, MARCKS, SLX9, HRH1, HNRNPC, SUPT16H, ESPNL, ADAM22, NUFIP2, SAPCD2, PLEC, PPP1R12A, DTNA, PHF2, RBMX, PRKAR2B, SACK1H, SNIP1, FNBP4, VDAC2, CTPS1, EDC4, NBN, BUB1, CTNNBL1, RNF139, CTIF, AMPD2, BICD2, APPL1, ASH2L, SNAP23, CRYBG3, FAM120A, RRP15, EIF4ENIF1, PDAP1, NRBF2, RASSF8, PPP1R14B, POLR1D, NELFE, DDX46, TJP1, PHRF1, PRPF38A, SNTA1, SMG1, CAMK2D, UBAP2, VPS13D, H1-3, ZRSR2, PSIP1, WTAP, MTA1, STRN3, SRFBP1, SZRD1, FKBP15, VANGL1, JMJD1C, ARHGAP25, NUSAP1, PHLDB2, RETREG2, GOLGA4, ARMC1, TBC1D2B, VCL, ZBTB3, COIL, HPS5, RERE, SH3GL1, YWHAE, MIA3, RNPC3, ZC3H4, PSMF1, CLIP2, STMN1, DDB2, SGTA, NEDD4L, PML, NUF2, MEF2D, RAD18, NOMO1, BUB1B, PPFIBP1, GRK2, EIF4G2, KIAA0930, HDGFL3, USP5, PLXNB2, SRGAP1, KLC4, ZNF34, SEZ6L, MAP4K4, ZNHIT3, DPF2, SRCIN1, PDXDC1, ARHGAP21, RPA1, TRERF1, TTK, CLK1, TMBIM1, CHCHD3, SF3A1, RPRD1B, LUC7L3, BRD7, AHNAK, ILK, TMEM106B, CDC50A, CDKN2AIP, C2CD3, BAIAP2L2, SPAG9, SORBS1, TRIM28, HNRNPUL1, ANKIB1, IFI16, TMEM214, WWC1, ZNF318, ARL6IP6, NEXN, WASHC2A, RAD23A, UHRF1, LSM12, BCL2L13, CBX8, PURB, RTF1, CAMK2G, CDK12, FLYWCH2, ZZEF1, HELZ, RABL6, CHD4, CLINT1, KATNB1, INSYN2B, ARHGAP29, KDM2B, DSG2, ALG3, CDCA3, PNN, ZNF592, KDM3B, SMIM1, EIF2S2, CCDC93, TIAM1, RSRC2, KIF15, ARHGEF11, TRAFD1, RIF1, LMNA, AKAP5, PTOV1, MEPCE, AP3B1, CTDP1, NT5E, EPS8, RAPGEF6, R3HDM1, RASSF2, SRC, CKAP2, NBAS, PIEZO2, SLFN13, CENPU, RAB1A, ERBB2, FLII, USB1, GDAP1, TP53, RSF1, NOL8, TMEM185B, KHSRP, TAX1BP3, MYO9B, STARD3NL, NCOA5, THUMPD1, AKAP12, SLAIN2, PPP1R10, HS1BP3, AHDC1, VPS37A, KRT8, ZNF32, NOL4L, FOSL2, TAOK1, EPN1, EGLN1, MAP1S, HNRNPM, TCEA1, PPP2R5A, RRP36, NUB1, BCOR, NFRKB, AKT1, YLPM1, ZNF106, RILPL1, PDE4DIP, RNF169, ELL, HJURP, HDAC5, OXR1, MCRS1, CANX, MYO18A, NIPBL, NCAPG, DOCK7, SLX4, ATRX, MICALL1, ASXL2, ANKRD26, RAPH1, FAM171A1, CDK13, URI1, NME2, LIG1, AJUBA, LBR, SETD1A, CASP2, SUPT5H, SAR1A, TRRAP, METTL22, POM121, SMTN, AKAP13, SEC62, PKP4, DNAJC21, ZDHHC5, TMEM192, AHCTF1, DAG1, DMAP1, EYA4, TCP11L2, NOPCHAP1, TRA2A, TUBA1C, HDGFL2, GOLGA2, RBM33, CACNB3, ENO1, ZNF687, AFAP1L1, C11orf52, ARID4B, SLC1A5, ITPRID2, SLC12A7, LSM11, IFT38, AMOTL2, PACSIN2, PVR, SMC5, PRKRA, SLK, ADAM9, PTPN12, ARMC10, TLE3, MOSPD2, DVL2, TOMM22, KIF4A, ACIN1, PSMD1, ZBTB1, ZHX2, CCDC137, RSL1D1, EIF4G3, TCF12, RALBP1, UBAP2L, YBX1, CAAP1, FANCD2, ALDOA, F11R, TLN2, HNRNPCL3, CMTR1, SYDE2, SIX5, INO80E, CRIP2, AHSG, TACC1, COPS3, CHMP2B, JPH1, KIAA1671, GRAMD2B, SLC39A7, IRF2BP1, CPSF2, SLC38A1, SNX11, BIN1, C6orf132, CAMSAP2, SKP1, WWP2, IPO11, DCAF6, USP4, NFATC4, PRKACA, AGAP2, LAYN, EPHB1, CEP131, PWWP2B, TPMT, MAP3K3, KLC2, TTYH3, HDLBP, NSMCE2, SLC9A1, PRKD2, IGF1R, DDX24, ANKS6, UBR4, DLC1, DONSON, CWF19L2, REEP3, ACTB, PPP4R3A, IWS1, BTN2A1, PITX1, LEMD2, ALAD, TPX2, KIDINS220, DCAF15, LRRFIP2, BAZ1B, ZCRB1, S100A11, CRAMP1, NSUN2, SKIC2, SKP2, SRSF1, RALGAPA1, THOC2, CLCC1, ELF4, WNK4, PACS2, CDC23, ARFGAP1, ATXN2, PXN, PPP2CA, CDS2, NDE1, NFKB2, PKN2, NUCLEOLIN, MYC, BNIP3, OBI1, RAB11FIP1, RFFL, MCM6, SYAP1, DBN1, TTBK2, CNOT3, TANK, TGFB1I1, RAPGEF1, NCOR1, SNPH, SRSF5, MECP2, AMFR, CCDC6, OPTN, DOCK10, RYBP, RBM27, PPP1R7, CBR1, PUM2, ALKBH5, SMARCA4, FRMD6, PRKDC, RBM15B, CDV3, PIK3C2A, WDR43, ACKR3, CDC42BPA, WDR44, PCNP, VCPIP1, MTX3, NOC2L, NUCKS1, PNPLA6, LMBRD1, BLTP3B, SEC31A, PROSER2, IRF2BP2, RHPN2, XRCC4, PHF20L1, HSP90AB1, NGRN, PWWP2A, HMGA1, ZEB2, DOCK6, ZSCAN18, RECQL4, TAF6, SCRIB, ROBO1, PKN1, ARHGAP23, VIRMA, GTSE1, TSSC4, CCDC186, CLK4, C2CD2, PTBP3, GINS2, ATF7, CHMP1A, STARD13, PLEKHA2, PAXBP1, PLEKHA6, HDAC7, KRT17, AFAP1L2, SAXO6, POGZ, TERF1, RPP25, XRCC6, MKI67, SLF2, OCLN, ARHGEF18, ZFYVE19, SURF6, SFN, DUT, CDC42EP1, HSPH1, MRTFB, CDCA2, PRKCD, CARMIL1, TPBG, ZBTB20, TAGLN, DAB2IP, PHF20, CT45A10, TRA2B, FMN2, ADGRG6, TRIM16, ESPL1, DOT1L, BRMS1, OXSR1, IRS1, UTRN, EIF4H, KPNA3, NUP88, CEP350, DCUN1D4, PPP1R14A, PUF60, DEK, NOP2, MPHOSPH8, AFF4, CLEC16A, TBC1D22B, MTCL2, SYNE1, NRG1, BAIAP2, PLEKHG3, REC8, RALGAPB, SRSF4, HP1BP3, NDEL1, RIPOR1, DHX36, CCSER2, DNMBP, WDR26, N4BP1, U2AF1, RBM14, ZNF740, RBM10, ADAM17, FCHSD1, HUWE1, HNRNPA1, NDRG3, BAZ2A, SSR3, NFIX, SRRM1, PDS5B, SRRT, SRSF2, USP39, CNN3, LHX1, NASP, CAVIN1, DDX21, INPP5F, VAMP8, TMX1, RALGPS2, PCNA, NAGK, PWP1, PSMD3, MTCH1, ZNF316, ADD3, SLC16A1, PELP1, PEAK1, GOLPH3, RFC1, KRI1, TSC2, MAP1A, MAPK1, UBE2J1, METTL16, SPTAN1, ARHGEF17, SAP30BP, SLBP, TAGLN2, NCBP3, ASPSCR1, LARP4B, CCDC82, DAPK1, C17orf75, MRTFA, ARVCF, COPRS, KDM2A, EIF3A, MDN1, PPFIBP2, UTP14A, PTDSS1, PALM2AKAP2, BPTF, RPS6KC1, EIF2A, REPS1, CIRBP, PANK2, SQSTM1, CCDC9B, KMT2C, MFAP1, TMEM245, MED24, NCAPD2, SNRK, HMBOX1, GCFC2, PDLIM1, CUX1, SPATS2L, WNK1, MGMT, CCDC43, CKAP4, CHLSN, ORC6, BTF3, USP47, SCNM1, EXOC2, PAM, RAB12, ANKRD17, TTC7A, ZC3H8, CCDC97, ARHGAP10, MLLT1, BRIP1, ANKRD50, LUC7L, EIF3D, KTN1, ZNF609, APBA1, TCEAL2, KCTD3, DCLK2, ZNF335, CDC27, MAPK8IP3, CLMN, YY1, MACF1, TEX2, ANKHD1, EML4, POLR1E, MISP, PI4K2A, ZC3H14, NXF1, MICAL3, ATXN2L, KIN, FOXO3, RAI14, CASK, RPS3A, ZNF217, OSBPL8, POLR3C, PALM, DMAC2L, SIPA1L2, EIF3J, WDR7, LAMTOR1, FCHSD2, PABIR1, TMEM87A, SCLT1, DDX54, SPEN, LRATD2, SRSF7, ADAR, PAICS, RETREG3, RPS6KB1, DDX20, DNMT1, STX12, TBC1D4, WDHD1, KMT2D, SLC39A10, RIN1, CARS1, GIT2, CLPX, PSMD2, HTATSF1, RELCH, HDAC3, DKC1, ADGRL1, SMARCA5, RECQL, ARID1A, SRSF10, SURF2, XPO4, PARP2, PRKAR1B, SIM1, TNIK, DPH2, LRBA, PDS5A, TMEM184B, GNAS, BRWD1, DST, LSM14A, CSNK1E, LYN, PI4K2B, PALLD, ARMCX3, DENR, MIEF1, HMGN1, RBBP6, PACS1, SF1, AKAP10, RAD51AP1, PLCG1, EFHD2, FTH1, CHD7, CDC42EP4, CTTN, HTT, EIF5, KLF3, AIFM1, POLM, HEATR5A, RBM12B, FGD1, UNG, RNF214, NSD2, PARP9, PLCB3, SRSF11, CCDC88A, TFDP1, TRAK1, H3C15, FASN, NET1, UTP18, THRAP3, NUAK1, EIF4B, TP53BP1, PRP4K, GMNN, NOLC1, MAPRE3, PNKP, CAP1, TOE1, DDX5, PGRMC2, STT3B, CHM, CD2AP, CDT1, NSMCE3, SLC17A5, ARHGEF1, DGCR8, U2AF2, CHRAC1, ABL1, ATP8A2, STX7, RREB1, BTAF1, NAA10, BAZ1A, BRPF1, KIF21A, G3BP1, PTPN13, BRD1, RABEP1, IQSEC1, CARHSP1, CCS, SEC14L1, EIF3G, PPP6R3, NMT2, SF3B2, H1-5, USP34, SEPTIN9, PLEKHO2, CTTNBP2NL, POLE, C1orf174, LSR, GPI, AGFG1, STK3, SETD5, PHF12, STIP1, ZMYND11, TLE1, SYMPK, RC3H2, SNX3, BCAR3, AHNAK2, RRAD, FLCN, ZRANB2, MTREX, SCAF1, XKR5, SEC22B, EZR, ZNF280C, THOC1, NAB2, KHDRBS1, MTMR3, ESF1, PRPF3, TRIO, PATJ, GSE1, PSMA6, TOM1, IQGAP2, BOP1, POLDIP3, MARCKSL1, RRM2, BET1L, JARID2, PRKAB2, ARFGEF2, MLLT6, CHD8, NAA15, PPFIA1, SF3B1, APC2, RGS12, EEPD1, HSF1, DNAJC6, UBR5, TRAF7, SLC12A6, TNS3, FERMT2, KIFC1, APBA2, GTF3C2, QSER1, U2SURP, SALL2, EHMT2, DNAJC2, HSP90B1, SNX29, VAT1, MAP2K7, MYO1C, WBP11, CDK11B, WDR70, C1orf35, CHEK1, GIGYF2, PTPN2, LMNB2, ITGB4, CLIP4, JUND, STX4, CHD9, STUB1, ILF3, FBL, KIAA1143, ICAM1, PAWR, FYTTD1, MCM3, ADNP, RPS6KA3, NEMF, DDX17, AKAP11, AKAP8L, ROCK1, RBM34, MAF1, DCBLD2, BZW1, OSBP, TSLIG2, CAVIN2, TXNRD3, ING5, PRR11, RBM39, CEP170, ARHGEF40, WAC, AKAP17A, GIGYF1, DDX23, OSBPL5, NOB1, SRGAP2, PTBP1, KRT18, SETD2, SLTM, LMNB1, ANAPC2, ANXA2, C1orf52, TJP3, WASHC4, SMARCC2, PDCD4, MPRIP, ARHGEF2, DNTTIP2, BSDC1, ACAP2, HECTD1, NPM1, ERF, TCEAL4, GBF1, RPRD2, HNRNPH1, CLIC4, NSD1, DHCR7, MORC2, CCAR2, ADD1, MTMR12, TPD52L2, DBR1, DDX10, KIF18A, PKP3, NES, NACA, SMN1, ZNF532, PFDN4, LIMA1, KRABD3, UBQLN2, CHD1, SRSF9, HNRNPCL1, PIK3R2, SEC16A, DMXL2, ANP32B, ULK1, SYNE2, LMO7, TAF15, UBTF, GAS2L1, ARPC5L, SCAF11, FLNB, HLTF, TPRN, PDLIM7, DPYSL2, AFAP1, SHARPIN, SORT1, KAT5, TACC3, GPKOW, BOD1L1, LMTK2, DOCK9, C1orf198, NCAPH, MXRA7, TMEM237, EIF4G1, APC, RAB3IP, ZNF608, PDE8A, CAP2, AKT1S1, KIF1B, WDR77, RCOR1, GNL1, FECH, SLC12A4, SMARCA2, CHAF1A, BRAP, GPATCH8, ATP2A2, MTMR2, SUGP1, CHMP3, CLIP1, WEE1, H1-10, NUCB1, TMCO1, DOCK5, PKP2, NFIC, PIKFYVE, SART1, MCMBP, UBXN4, USP15, JCAD, RCC2, RBM25, INTS3, SIPA1L1, POLR1G, STXBP1, ARHGAP1, PRR12, HDGF, CBARP, USP9X, ZNF768, DNAAF2, SH3BP2, FAM171A2, HNRNPA0, SPG21, CDCA8, RELB, MAPT, TNS1, PKMYT1, ARRB1, ANKRD12, PABPN1, TMPO, COMT, GTF3C1, STK11IP, BAD, ELOA, H1-2, TFIP11, TFAM, PTPN14, TPD52, PANX1, ABI1, DCLK1, SON, MAP4, PKM, RTKN, WIZ, YTHDC1, NUP214, MTMR10, PRKD1, CIT, TSC22D4, SP110, LAS1L, IQCJ-SCHIP1, LRWD1, PAK1, ABCF1, PSMA5, GTF3C4, CDC20, RASAL2, SATB2, FTSJ3, ELF1, NUP153, MAST1, KPNA2, TRMT10A, CLUH, EPB41L3, PRDM2, PBRM1, FSCN1, BLOC1S3, NRK, SACK1D, TMEM179B, TASOR, ITPR3, SERBP1, CNOT12, BCKDHA, CTNNA1, EIF2B4, H1-4, XPR1, CD2BP2, RBL1, TDRD3, NAB1, INTS13, MTRR, TANC1, TACC2, APBB1, USP36, LIN52, PRRC2C, HIRIP3, RAD21, LRRC47, PDHA1, GIT1, TOP2B, CDCA7L, TFE3, MED1, TP53RK, MEX3D, ARGLU1, ARL6IP4, SPECC1, SZT2, OSBPL3, PABPC4, MATR3, FUNDC2, JUNB, TPM2, SRPK2, CWC15, NAA38, DIDO1, ABCF3, VPS4B, GATAD2B, BRD3, DOP1B, TUFT1, BCL3, UTP3, ARHGEF28, DDX3X, YAP1, CBFA2T2, ANP32A, SRSF3, C9orf40, ZMYM3, BRD2, ADRM1, RPS6, TLE4, MACROH2A1, SMNDC1, ANKLE2, RBM5, MLF2, SLC4A7, INTS12, PCF11, PLEKHA3, PRMT3, GAS2L3, FILIP1L, PA2G4, UBE2O, DYRK1A, PALS1, RANBP2, FAM169A, ADCY6, IGF2BP1, SLC20A2, SLC66A2, LEMD3, NMD3, ARHGAP35, TJAP1, DDX55, PHIP, TMCC1, LIG3, ACBD4, HNRNPK, KPNA4, CCT4, LEO1, RBL2, SPECC1L, CTPS2, DEAF1, SSR1, BACC1, RAB11FIP5, OGFRL1, EIF3CL, LARP4, DOCK4, ERC1, SSB, RPS10, RAB5A, DYNC2I1, NOP56, RACGAP1, SOS1, DNM1L, ZC3HC1, EXOC4, CHAF1B, ATP1A1, UFD1, SUDS3, ZMYND8, PARP1, PUS1, MYCBP2, NCOR2, KAT7, SLC2A13, PIEZO1, FEN1, CCNL2, CTNND1, PARN, DDHD1, NIN, SMC4, CLN3, MTMR6, SLC6A15, LNPK, PPHLN1, CEP55, DHX15, ENSA, EPS15L1, HDAC1, ANTXR1, ZZZ3, CENPI, EHMT1, SMARCD2, FTO, MARK2, SET, GATAD2A, TBC1D5, HSF4, MYPN, NEFH, ANKRD11, ERCC5, OTUD5, NRBP2, RAB34, MRPL1, PLEKHM1, TRIP12, STXBP5, MAML1, TAB2, COG1, MSL1, SHCBP1, ACLY, PACSIN3, EPS8L2, HNRNPD, CEP43, CNOT4, PGRMC1, F3, SPINDOC, MPZL1, PITPNM1, CBX5, NOSIP, SLC7A6OS, FXR2, FBRSL1, CFL1, PHF8, ZC3H12C, NEK4, SIPA1, NAA30, ARHGEF16, SSRP1, ZNF516, GTF2I, HSP90AA1, RBM15, LARP1, EEF1B2, PHLDB1, PITPNM3, SLC19A1, AAK1, EHBP1, TCOF1, ADD2, ARAP3, PFKL, CTNNA2, MYEF2, MTCL1, XPC
Column: mmc1.xlsx-Table_S4-Unnamed_1
Caption: Supplemental tables

Genes (183): NDUFB7, NDUFV1, TOMM70, NDUFB4, ATP5PD, NDUFAB1, NDUFB1, TOMM22, NDUFB5, MRPS12, SLC25A5, UQCRQ, FH, ACAA1, UQCRFS1, ATP5ME, PHYH, VDAC3, CS, CYC1, ECH1, COX4I1, PHB2, PDHB, HCCS, ISCU, MRPS11, NDUFS1, IMMT, ATP5F1B, COXFA4, SLC25A3, HSD17B10, NQO2, SLC25A6, NDUFB3, COX15, COX11, NDUFS3, ACADVL, ATP5F1D, GRPEL1, ETFA, UQCRC1, MRPS15, SLC25A12, HADHA, BDH2, MRPL34, DLAT, NDUFA9, UQCRH, GPX4, ATP6V1E1, OXA1L, ETFDH, SDHD, MRPS22, MFN2, RHOT2, PDP1, HSPA9, NDUFA2, ACADSB, NDUFV2, ACADM, TIMM17A, IDH2, ATP6AP1, HTRA2, NDUFS6, SLC25A20, CYCS, GOT2, SLC25A11, POR, OGDH, TIMM50, MTRR, ATP6V1D, LDHA, PRDX3, ATP5F1C, SUCLG1, CYB5R3, PMPCA, NDUFB6, SURF1, AFG3L2, NDUFS2, ACO2, IDH3B, MTRF1, DLD, NDUFS4, HADHB, ATP5F1A, UQCR10, ATP5PO, ACAA2, ATP6V1H, NDUFA7, ATP6V1F, TIMM9, ATP6V0C, IDH3G, SDHC, BCKDHA, ATP6V1G1, OAT, CYB5A, ATP5MF, ATP6V1C1, UQCRC2, POLR2F, IDH3A, NDUFA8, COX7A2, FDX1, ECI1, ETFB, ALDH6A1, NDUFB8, GLUD1, GPI, CASP7, NDUFA5, CPT1A, RHOT1, LRPPRC, NDUFS8, NNT, LDHB, ISCA1, COX6B1, MDH2, MRPL11, ATP5F1E, MRPL35, COX7A2L, ACAT1, NDUFA6, ATP1B1, SUPV3L1, ALAS1, PDHA1, COX7C, IDH1, DLST, UQCR11, UQCRB, COX5A, PDHX, ATP5MG, OPA1, SUCLA2, RETSAT, TCIRG1, COX6C, ABCB7, NDUFA3, MRPS30, MRPL15, SDHA, VDAC2, MTX2, NDUFS7, ATP5PB, SDHB, COX8A, VDAC1, TIMM13, ATP5MC1, FXN, DECR1, ECHS1, SLC25A4, NDUFC2, AIFM1, MGST3, BAX, COX5B, MDH1
Column: mmc1.xlsx-Table_S8-Unnamed_1
Caption: Supplemental tables

Genes (146): UQCRQ, ECH1, JAGN1, YWHAG, IDH1, PPM1B, DDT, DHRS7B, DECR1, RMDN3, G3BP2, PHLDB1, C3, IMMT, ACADM, PTCD3, UBQLN1, RETSAT, APLP2, ME1, COQ9, ATL2, IDH3G, IFNGR1, PFKFB3, GHITM, MTARC2, TALDO1, AIFM1, RAB34, SUCLG1, CS, COL4A1, LIPE, TKT, MRPL15, ALDOA, SLC1A5, SLC25A1, MGST3, PGM1, HADH, BAZ2A, PRDX3, PEX14, SAMM50, ATP5PO, ADCY6, AK2, PDCD4, PFKL, ACO2, SCARB1, DLD, GPHN, REEP5, ECHS1, RTN3, ABCA1, DLAT, ARAF, CAVIN1, APOE, ITSN1, CPT2, ATP1B3, PLIN2, NDUFAB1, NDUFS3, BCL2L13, CYC1, MTCH2, NDUFB7, SDHB, ETFB, RREB1, SCP2, RIOK3, SLC19A1, CHUK, SQOR, STAT5A, GPX4, CMBL, AGPAT3, PHYH, UCP2, ACADS, TANK, ACLY, STOM, CAVIN2, UQCRC1, COQ5, CAT, FAH, NMT1, NKIRAS1, ESRRA, EPHX2, ALDH2, ABCB8, GPAT4, REEP6, DRAM2, PREB, CRAT, PEMT, DGAT1, DBT, MYLK, DHRS7, LPCAT3, MGLL, HIBCH, IDH3A, UCK1, COQ3, ACAA2, QDPR, SDHC, UQCR11, MCCC1, SLC27A1, GRPEL1, CMPK1, SLC5A6, SOD1, POR, ACOX1, SLC25A10, DHCR7, GBE1, BCKDHA, SOWAHC, GPAM, TST, ESYT1, MDH2, MAP4K3, COX8A, CD151, UQCR10, GPX3, GPD2, NDUFA5
Column: mmc1.xlsx-Table_S8-Unnamed_9
Caption: Supplemental tables

Genes (64): ADAR, TXNIP, MX1, IFI30, STAT2, MVB12A, ELF1, PARP12, LGALS3BP, CD47, PNPT1, BST2, TRIM25, TRIM21, PSMB9, IFITM2, IFITM3, PARP9, TRAFD1, WARS1, GBP2, ISG15, IFI35, UBA7, IFIT3, PSME1, LAP3, CASP1, PSMA3, TAP1, B2M, PARP14, IRF9, RNF31, ISG20, SAMD9, IFI44, HLA-C, TRIM5, OASL, IRF2, PSME2, NMI, DDX60, GMPR, IFI44L, UBE2L6, PROCR, NCOA7, CASP8, EIF2AK2, CNP, OGFR, PLSCR1, TDRD7, MOV10, HELZ2, PSMB8, SP110, TRIM26, NUB1, IFIT2, CMTR1, RIPK2
Column: mmc1.xlsx-Table_S8-Unnamed_17; mmc1.xlsx-Table_S10-Unnamed_41
Caption: Supplemental tables

Genes (113): HMGCL, IL4I1, HSPH1, ALAD, HADHB, MGLL, CRAT, HADH, RAP1GDS1, SDHC, ACADVL, ACSL4, LDHA, CRYZ, SDHD, ACSS1, ECH1, HMGCS1, FH, HSP90AA1, ACADS, HSD17B7, ACSL1, CPT1A, DHCR24, ENO3, CA2, CPOX, ADSL, ACAA2, S100A10, H2AZ1, MDH1, BPHL, SMS, ALDOA, YWHAH, SUCLA2, UGDH, UBE2L6, ECI1, CPT2, GAPDHS, UROD, RETSAT, ENO2, SERINC1, CBR1, OSTC, ACADM, HCCS, IDI1, NTHL1, IDH3B, FASN, HSD17B10, PSME1, DLST, IDH3G, DLD, HSDL2, ECI2, MIX23, RDH11, NBN, ACO2, BCKDHB, PDHB, MDH2, GPD2, PCBD1, PTPRG, LGALS1, ALDH3A2, NSDHL, ALDH9A1, ERP29, REEP6, METAP1, D2HGDH, EHHADH, CBR3, SUCLG2, ACAT2, ACOT8, ETFDH, GCDH, PTS, IDH1, MIF, MLYCD, UROS, SDHA, SUCLG1, ELOVL5, AUH, ECHS1, GRHPR, HIBCH, HSD17B4, MAOA, DECR1, NCAPH2, BLVRA, ME1, EPHX1, PRDX6, ACAA1, HSD17B11, PDHA1, APEX1, ACOX1, GSTZ1
Column: mmc1.xlsx-Table_S8-Unnamed_25
Caption: Supplemental tables

Paper: PMC10652129 (part 1 of 2)
